Paper: PMC12635359
Source: Rummagene, which extracts columns of genes from supplementary tables. Genes are given as human symbols even where the study used another organism, and not in the table's order.

Column: 41598_2025_Article_24770.nxml-Table_1-id
Genes (36): ACAT1 BOLA3 C1QBP COQ2 COX6B1 COX8A CYP27A1 DARS2 DNM1L ETHE1 FBP1 HAGH HPDL ISCU LDHA LDHD MDH2 MLYCD MRPL12 MRPL3 MRPL44 MRPS16 MRPS7 NDUFA12 NDUFA8 NDUFA9 NDUFB3 NDUFS6 PNPT1 PYGL SLC13A5 SLC25A4 SLC25A42 SLC3A1 TACO1 USP18

Column: 41598_2025_Article_24770.nxml-Table_2-id
Genes (16): ACAT1 DARS2 ETHE1 HAGH HPDL ISCU LDHA LDHD MDH2 MLYCD MRPL44 NDUFA12 NDUFA8 PYGL SLC25A42 SLC3A1

Column: 41598_2025_24770_MOESM1_ESM.docx-0-PBK
Genes (1186): A2M AACS ABCA6 ABCC2 ABCC3 ABI3BP ACAT1 ACKR1 ACLY ACP1 ACSS1 ACTB ACTL6A ACTR6 ADH1B ADPRH ADRB2 ADSL AGMAT AGPAT5 AGR3 AHCY AHSA1 AIMP2 AKNA ALDH18A1 ALG8 ALKBH2 ALOX5 ALPK1 ALX1 ALYREF ANAPC11 ANAPC5 ANAPC7 ANKRD18B ANKRD44 ANXA2 AOC3 APEX1 APOBR APOL6 APTX AQP1 ARHGAP11A ARHGAP20 ARHGAP25 ARHGAP30 ARHGAP31 ARHGDIB ARHGEF10L ARHGEF39 ARHGEF6 ARL5B ARMC1 ARRDC4 ARTN ASNS ASPM ASPNAT ATAD2 ATAD5 ATF1 ATG101 ATIC AUNIP AURKA AURKAIP1 AURKB B3GNT9 BAG2 BANK1 BCCIP BCL2L10 BIRC5 BLM BLNK BLOC1S4 BMAL2 BOLA3 BRAP BRI3BP BRIX1 BTK BTN2A2 BUB1 BUB1B BYSL C10orf88 C11orf21 C12orf43 C12orf56 C16orf54 C17orf58 C17orf75 C1QBP C1QTNF2 C1QTNF7 C1orf74 C3 C7 C8orf33 C8orf34 C8orf76 CABYR CACNA1C CACYBP CAD CAPN8 CARD14 CARD8 CASS4 CBX2 CBX7 CCDC138 CCDC146 CCDC167 CCDC170 CCDC43 CCDC51 CCDC59 CCDC69 CCDC77 CCDC86 CCL17 CCL19 CCL23 CCNB1 CCNF CCNJ CCR4 CCR6 CCR7 CCT2 CCT7 CCT8 CD101 CD1A CD1B CD1C CD1E CD22 CD300LF CD33 CD37 CD40LG CD52 CD59 CD74 CD82 CD83 CDC123 CDC20 CDC25A CDC25C CDC42EP1 CDCA2 CDCA3 CDCA5 CDK1 CDK16 CDK2 CDK8 CDT1 CDYL CEACAM21 CEBPZ CEBPZOS CELF2 CENPA CENPF CENPL CENPM CENPN CENPO CEP76 CFLAR CGREF1 CH25H CHAC2 CHCHD1 CHEK1 CHEK2 CHI3L2 CHIT1 CHML CHORDC1 CHRNA5 CHRNA9 CHUK CIAPIN1 CIITA CISD1 CISH CKS1B CLEC10A CLGN CLK4 CLNS1A CMC2 CMSS1 CMTM7 CNPY2 CNRIP1 COA4 COA6 COA7 COIL COL13A1 COL6A5 COL6A6 COLEC12 COPS3 COPS5 COPS6 COPZ1 COQ3 COQ5 COX5A COX5B COX6A1 COX6C COX7A2L COX8A CPA3 CPEB4 CPED1 CPQ CPSF3 CREBRF CSE1L CSTF3 CTPS1 CTSD CTSE CTSO CUL2 CWF19L1 CX3CL1 CX3CR1 CXorf65 CYBRD1 CYC1 CYFIP2 CYLD CYP27A1 CYSLTR1 CYTH1 DAP3 DARS2 DBF4B DCAF13 DCLRE1A DCSTAMP DCTN2 DCTPP1 DCUN1D5 DCXR DDIAS DDOST DDX1 DDX10 DDX21 DDX39A DDX55 DEF6 DENR DEPDC1 DEPDC1B DGUOK DHX33 DHX37 DHX58 DIABLO DKK3 DLAT DLD DLL3 DMBT1 DNA2 DNAAF2 DNAAF9 DNAJC9 DNMT3B DOCK10 DOCK8 DOK2 DPEP2 DPH2 DPH6 DPM1 DPP3 DPYSL2 DSCC1 DSN1 DTYMK E2F5 E2F6 ECE2 EEF1E1 EFEMP1 EGR1 EHD2 EIF2A EIF2B1 EIF2B3 EIF2S2 EIF4A3 EIF4E3 EIF4EBP1 EIF5A ELN ELOVL4 ELP5 EMC6 EMC8 EMC9 EME1 EMG1 ENC1 ENG ENTREP3 EPHB6 ERAL1 ERCC5 ERCC6L ERH ERVMER34-1 ESCO2 ESPL1 ETFA ETV1 EVL EXO1 EXOSC1 EXOSC2 EXOSC3 EXOSC4 EXOSC5 EXOSC8 F8 FAM216A FAM216B FAM24B FANCA FANCD2 FANCG FANCI FANCM FARSB FASTKD1 FASTKD2 FAT4 FBXO22 FBXO32 FCER1A FCGBP FCN1 FEM1C FEN1 FGB FGD2 FGD3 FGD5 FH FHL1 FIP1L1 FIRRM FKBP3 FKBP4 FLAD1 FLI1 FLT3LG FMO2 FOLR2 FOXF1 FOXF2 FOXK2 FOXM1 G2E3 G6PD GAB1 GAB3 GALNT10 GAPT GAS6 GAS7 GATC GBP2 GCFC2 GCLC GCSAML GEMIN2 GEMIN6 GFM1 GGT5 GGTA1 GHITM GHR GIMAP1 GIMAP8 GINS1 GINS2 GINS4 GLDC GLI1 GLRX2 GLRX5 GMNN GNG4 GNMT GOLGA8N GOT2 GPC6 GPN3 GPS1 GPSM3 GRPEL1 GSN GSTM5 GTF2F2 GTF2H3 GTF3C2 GTF3C3 GTPBP4 GYPC GZMB HAX1 HDC HDGF HEATR1 HELLS HHLA2 HIF1A HLA-DMA HLA-DMB HLA-DOA HLA-DPA1 HLA-DPB1 HLA-DQB1 HLA-DQB2 HLA-DRA HLA-E HLTF HMBS HMCN1 HMGA1 HMGB3 HNRNPF HPDL HPGD HPGDS HSD17B10 HSF2BP HSP90B1 HSPA14 HSPD1 HSPE1 HTRA2 HYLS1 ICAM1 IER2 IFFO1 IFFO2 IGF2BP1 IGIP IL16 IL17RA IL33 IL37 ILF2 IMMT IMP4 INCENP INPP5D INTS8 IPO4 IPO5 IRF1 IRF2 IRF8 ISG20L2 ITGA8 ITGAL ITGAM ITGB2 ITM2A JADE2 JAM2 JMJD6 KANK2 KANSL2 KAT2B KCNA3 KDM1A KIF11 KIF15 KIF18B KIF2C KIFC1 KLF15 KNSTRN L2HGDH LAGE3 LAMA2 LARP4 LBH LDAF1 LDB2 LDHA LDLRAD4 LDLRAP1 LGALS2 LIN9 LMOD1 LOXL2 LPCAT2 LRP8 LRPPRC LRRK2 LSAMP LSM1 LSM12 LSM2 LSM4 LSP1 LTAP1 LTB LTBP2 LY86 LYAR LYL1 LYRM4 LYST LYZ MACROD2 MAD2L1 MAK16 MAML2 MAN1C1 MAP2K6 MAP3K14 MAP3K6 MAPK8 MAPKAPK5 MARCO MARS2 MASTL MCC MCEMP1 MCM10 MCM2 MCM4 MCM7 MCMBP MCRS1 MDH2 ME1 MED27 MED30 MEF2C MEGF6 MEOX2 MEST METTL21A MEX3A MFAP4 MFF MGLL MGME1 MGP MIEN1 MINPP1 MIS18A MIX23 MKKS MLLT11 MMP28 MNAT1 MOB3C MPHOSPH10 MPHOSPH9 MR1 MRC1 MRGBP MRPL10 MRPL11 MRPL12 MRPL13 MRPL15 MRPL16 MRPL19 MRPL2 MRPL21 MRPL27 MRPL3 MRPL30 MRPL35 MRPL37 MRPL42 MRPL44 MRPL45 MRPL48 MRPL52 MRPL9 MRPS10 MRPS11 MRPS15 MRPS16 MRPS2 MRPS28 MRPS30 MRPS33 MRPS35 MRPS7 MRTO4 MS4A1 MS4A14 MS4A2 MS4A7 MSH2 MSH6 MTBP MTCH2 MTFR1 MTFR2 MTHFD2 MTIF2 MTMR2 MTMR3 MTPAP MTX1 MVP MYBL2 MYH11 MYL6B MYNN MYO19 MYO1F N4BP1 N4BP2L1 NAA15 NAA25 NABP2 NALCN NANP NCAPD2 NCAPD3 NCAPH NDC1 NDUFAF4 NDUFAF5 NDUFB9 NDUFS3 NECAB2 NEIL3 NEK2 NEK8 NFAM1 NFATC1 NFATC2 NFXL1 NIF3L1 NIFK NIPSNAP1 NIT2 NKAIN1 NKD2 NLE1 NLN NLRC3 NME1 NME5 NOC3L NOC4L NOL10 NOL11 NOL7 NOLC1 NOP16 NOP2 NOP58 NPC2 NPM3 NR2F1 NR3C2 NRARP NRGN NRROS NT5C3B NTN4 NUCLEOLIN NUDCD1 NUDT15 NUF2 NUFIP1 NUP107 NUP155 NUP35 NUP37 NUP85 OIP5 OLFM1 OLFML1 ORC1 ORC4 ORC6 OSCAR OTX1 P2RY12 P2RY14 PA2G4 PAG1 PAICS PAK1IP1 PALM3 PAPLN PARL PARP15 PARP8 PARPBP PARVG PATL2 PAWR PCBP2 PCCB PCGF6 PCNA PCSK1 PDAP1 PDCD11 PDHX PDIA4 PDIA6 PDRG1 PDSS1 PECAM1 PES1 PFDN2 PFDN4 PFN2 PGAM5 PGD PHB1 PHB2 PHF23 PHLDA3 PHYKPL PIF1 PIGF PIGR PIGU PIK3IP1 PIK3R1 PIK3R5 PIK3R6 PLAC8 PLCG2 PLD4 PLEKHA4 PLK3 PLK4 PLSCR4 PMAIP1 PNO1 PNPT1 POC1A PODN POFUT1 POLD2 POLDIP2 POLE POLE2 POLE4 POLR1C POLR2D POLR2G POLR2H POLR2J POLR2K POLR3G POLR3GL POP1 POP7 PPAT PPIF PPIL1 PPM1M PPME1 PPP1CA PPP1CC PPP2R1B PPP3R1 PRAM1 PRAME PRC1 PRDM6 PRDX1 PRDX3 PREB PRELP PRICKLE2 PRIM1 PRIM2 PRKAG1 PRKCB PRKDC PRKG1 PRMT1 PRMT3 PRMT5 PRPF19 PRR7 PRTFDC1 PSMA4 PSMA7 PSMB4 PSMB5 PSMB6 PSMC3 PSMC3IP PSMD11 PSMD14 PSMD3 PSMD4 PSMD7 PSMD9 PSME4 PSMG1 PSRC1 PTCD3 PTGDS PTGER4 PTGES2 PTGES3 PTGFR PTGIR PTK2B PTPN11 PTPN13 PTPN21 PTPN6 PTPRJ PTRH2 PTS PUF60 PUS1 PUS7 PWP1 PYCR1 RAB27A RAB37 RAB7B RAC3 RACGAP1 RAD21 RAD51AP1 RAD54B RAD54L RAE1 RAI2 RAN RANBP1 RAP1GAP RASGRP2 RASGRP4 RASL12 RASSF2 RASSF5 RBM28 RBMS3 RBP5 RCBTB2 RCC1 RCCD1 RCN2 RCOR2 RCSD1 RDM1 RECQL4 RFC3 RFC5 RGL1 RGL4 RGS13 RILPL2 RIOK1 RIPK3 RITA1 RNASEL RNF125 RNF144B RNF2 RNF34 RNFT2 ROMO1 ROS1 RPAP3 RPL23A RPL6 RPL7 RPL7L1 RPLP0 RPN2 RPP30 RPP38 RPP40 RPRD1A RPS7 RRAD RRP36 RRP9 RRS1 RTKN RTN1 RUNX1T1 RUVBL1 RUVBL2 S100B S1PR4 SAC3D1 SACK1D SBNO1 SCGB1A1 SCGB3A1 SCML2 SCML4 SCN7A SDHAF2 SDHB SEH1L SELPLG SENP1 SENP3 SEPHS1 SF3B6 SFTPD SFXN4 SGCA SH2D3C SHC3 SHMT2 SIGLEC6 SIGMAR1 SKA3 SKP2 SLC15A3 SLC16A11 SLC16A14 SLC16A7 SLC25A10 SLC25A13 SLC25A15 SLC25A21 SLC25A32 SLC25A39 SLC27A1 SLC34A2 SLC35B1 SLC36A4 SLC3A2 SLC5A6 SLC6A15 SLC7A1 SLC7A5 SLCO2B1 SLIRP SLIT2 SLPI SMARCA2 SMC3 SMKR1 SMUG1 SNAPC5 SNED1 SNRNP40 SNRPA SNRPA1 SNRPB SNRPC SNRPD1 SNRPE SNRPF SNRPG SPAG5 SPARCL1 SPATS2 SPC25 SPN SPOCK2 SPRY2 SPRY4 SPTLC3 SRM SRXN1 SSB SSBP2 SSC5D SSR1 SSRP1 ST3GAL6 STARD13 STARD8 STAT5A STEAP1 STIP1 STOML2 STX12 SUPT16H SUPV3L1 SUV39H1 SUV39H2 SVEP1 SWI5 SYNE3 SYNPO SYNPO2 SYTL2 TACO1 TAF11 TAF1A TAF2 TAF5 TARBP2 TASL TATDN1 TBC1D10C TBC1D2B TBC1D31 TBC1D7 TBC1D9 TBX5 TCF21 TDG TEP1 TESPA1 TEX10 TFAM TFR2 TGFBR2 THAP1 TICRR TIMELESS TIMM10 TIMM17A TIMM17B TIMM22 TIMM23 TIMM23B TIMM8A TIMM8B TIMM9 TIPIN TK2 TLE4 TLR2 TLR3 TLR5 TMC6 TMC8 TMED2 TMEM106C TMEM11 TMEM119 TMEM14A TMEM14B TMEM158 TMEM177 TMEM182 TMEM223 TMEM256 TMEM68 TMEM69 TMEM70 TMPO TMSB10 TMX2 TNFAIP6 TNFRSF14 TOMM22 TOMM5 TONSL TPP1 TPSAB1 TPSB2 TRA2B TRAF3IP3 TRAIP TRANK1 TREM2 TREML1 TRIAP1 TRIB3 TRIM16 TRIM22 TRIM37 TRIOBP TRMT10C TRMT112 TRMT5 TRMT61B TROAP TRUB1 TRUB2 TSACC TSC22D3 TSLIG2 TSR1 TTF2 TTI1 TUBG1 TXK TXNIP TXNRD1 TYW2 U2AF2 UBE2G1 UBE2M UBE2N UBE2S UBE2T UBE2V2 UCHL1 UCHL5 UGDH UMPS UNG UQCC2 UQCC6 UQCRC1 URB2 USP39 UTP18 UTP6 VASH1 VAV1 VDAC2 VDAC3 VIRMA VPS13C VPS25 VPS33A VPS72 VRK1 VWA5A WDR12 WDR43 WDR45B WDR74 WDR75 WRNIP1 XPO5 XPOT XTBD1 YARS2 YDJC YEATS4 YRDC YWHAE ZAP70 ZBTB46 ZBTB47 ZC3H15 ZC3HAV1L ZC3HC1 ZCCHC24 ZFP36 ZHX1-C8orf76 ZMAT1 ZNF136 ZNF175 ZNF239 ZNF264 ZNF286A ZNF511 ZNF540 ZNF639 ZNF671 ZNF791 ZNF83 ZNF831 ZNHIT3 ZPR1 ZRANB3 ZW10 ZWINT
